Paper: PMC3465925
Source: Rummagene, which extracts columns of genes from supplementary tables. Genes are given as human symbols even where the study used another organism, and not in the table's order.

Column: ISRN.ENDOCRINOLOGY2012-608672.pdf-1-Symbol
Caption: (b)GAS2SUOXKIAA0469DNAJB6RBM 9MYBCLASP2MGC5297PPP2R4PIP5K1CZFHX1BADCY9FLJ12788TM 6SF1TBCEGTF2H2PRO1331ZNF185KIAA0460DKFZP434B168FCMDABCF2LM O7SULF1KIAA0090PORSE70-2NKX6-1LOC51231BYSLHIP1RWASLTIMM 17AARL4LOC51204KIAA1023CPT1ARAD51CITGB3MGC4309KCNJ15UTS2SLC7A6HSA9947ARHGEF9
Genes (29): RPRD2, KCNJ15, FKTN, ITGB3, ZNF185, RAD51C, ATP13A2, UTS2, RBM26, ADCY9, ABCF2, SULF1, WASL, GTF2H2, POR, EMC1, ARHGEF9, ARL4A, CPT1A, BYSL, PIP5K1C, CLASP2, TBCE, MYB, ZEB2, HIP1R, PTPA, SLC7A6, NKX6-1

Column: ISRN.ENDOCRINOLOGY2012-608672.nxml--Symbol
Genes (32): SLC7A6, BYSL, TBCE, SUOX, ADCY9, ARHGEF9, EMC1, GAS2, ITGB3, FKTN, RAD51C, ZNF185, DNAJB6, MYB, ABCF2, CPT1A, HIP1R, UTS2, PTPA, WASL, ARL4A, CLASP2, NKX6-1, ATP13A2, POR, KCNJ15, GTF2H2, ZEB2, RPRD2, RBM26, SULF1, PIP5K1C
